Paper: PMC10789861
Gene lists read by software from the paper's tables and supplementary files (Rummagene). Names were converted to human gene symbols, whatever the organism studied; row order is not kept.

Column: 41386_2023_1736_MOESM1_ESM.pdf-1-Gene
Genes (15): AADAT, AIF1, AQP4, CX3CR1, GAPDH, GFAP, GUSB, HAAO, IL1B, IL6, KMO, KYAT1, KYNU, QPRT, TBP

Column: 41386_2023_1736_MOESM1_ESM.pdf-11-3HK
Genes (12): AADAT, AIF1, AQP4, CX3CR1, GFAP, HAAO, IL1B, IL6, KMO, KYAT1, KYNU, QPRT
